Paper: PMC12752267
Source: Rummagene, which extracts columns of genes from supplementary tables. Genes are given as human symbols even where the study used another organism, and not in the table's order.

Column: 12884_2025_8534_MOESM1_ESM.xlsx-IRGs-Supplementary_table_1_Immune-related_genes_IRGs
Genes (1792): A2M, AAMP, ABCC4, ABCG1, ACAP1, ACHE, ACKR1, ACKR2, ACKR3, ACKR4, ACO1, ACTA1, ACTG1, ACVR1B, ACVR1C, ACVR2A, ACVR2B, ACVRL1, ADA2, ADAM10, ADAR, ADCY8, ADCYAP1R1, ADIPOQ, ADIPOR1, ADIPOR2, ADM, ADM2, ADRB1, ADRB2, ADRM1, AEN, AGER, AGRP, AGT, AGTR1, AGTR2, AHNAK, AICDA, AIMP1, AIP, AKT1, AKT2, AKT3, ALB, AMBN, AMELX, AMFR, AMH, AMHR2, ANGPT1, ANGPT4, ANGPTL1, ANGPTL2, ANGPTL3, ANGPTL4, ANGPTL5, ANGPTL6, ANGPTL7, ANKRD17, ANO6, ANOS1, ANXA4, ANXA6, AP3B1, APLN, APLNR, APOBEC3A, APOBEC3B, APOBEC3C, APOBEC3F, APOBEC3G, APOBEC3H, APOD, APOH, APOM, AQP9, AR, ARAF, AREG, ARF6, ARG1, ARG2, ARRB1, ARRB2, ARTN, ASCC3, ATF2, ATG16L1, ATG9A, AVP, AVPR1A, AVPR1B, AVPR2, AZGP1, AZI2, AZU1, B2M, BACH2, BCAR1, BCL10, BCL2A1, BCL3, BDKRB2, BDNF, BECN1, BGN, BID, BIRC5, BLNK, BMP1, BMP10, BMP15, BMP2, BMP3, BMP4, BMP5, BMP6, BMP7, BMP8A, BMP8B, BMPR1A, BMPR1B, BMPR2, BMX, BPHL, BPI, BPIFA1, BPIFA2, BPIFA3, BPIFB1, BPIFB2, BPIFB3, BPIFB4, BPIFB6, BPIFC, BRAF, BRD8, BST2, BTC, BTK, BTN3A1, BTN3A2, BTN3A3, C1QBP, C1R, C1S, C2, C3, C3AR1, C4A, C4B, C4BPA, C4BPB, C5, C5AR1, C5AR2, C6, C7, C8A, C8B, C8G, C9, CACTIN, CACYBP, CALCA, CALCB, CALCOCO2, CALCR, CALCRL, CALR, CAMK2A, CAMP, CANX, CAPRIN1, CARD11, CARD16, CARD18, CARD6, CASP1, CASP10, CASP12, CASP3, CASP4, CASP6, CAT, CBL, CBLB, CBLC, CCDC88A, CCK, CCL1, CCL11, CCL13, CCL14, CCL15, CCL16, CCL17, CCL18, CCL19, CCL2, CCL20, CCL21, CCL22, CCL23, CCL24, CCL25, CCL26, CCL27, CCL28, CCL3, CCL3L1, CCL3L3, CCL4, CCL4L1, CCL4L2, CCL5, CCL7, CCL8, CCN1, CCN2, CCN3, CCNA2, CCNT1, CCR1, CCR10, CCR3, CCR4, CCR5, CCR6, CCR7, CCR8, CCR9, CCRL2, CD14, CD180, CD19, CD1A, CD1B, CD1C, CD1D, CD1E, CD209, CD22, CD244, CD247, CD27, CD274, CD28, CD300E, CD320, CD37, CD3D, CD3E, CD3G, CD4, CD40, CD40LG, CD48, CD53, CD63, CD70, CD72, CD74, CD79A, CD79B, CD81, CD86, CD8A, CD8B, CDC42, CDH1, CDK4, CDK9, CDNF, CEACAM1, CEACAM8, CEBPB, CEBPD, CELA1, CER1, CETP, CFB, CGA, CGB1, CGB2, CGB3, CGB5, CGB7, CGB8, CHGA, CHGB, CHIT1, CHP1, CHP2, CHUK, CIITA, CISH, CKLF, CLCF1, CLDN4, CLEC11A, CLEC4C, CLEC4E, CLEC4M, CLEC6A, CLTC, CMA1, CMKLR1, CMTM1, CMTM2, CMTM3, CMTM4, CMTM5, CMTM6, CMTM7, CMTM8, CNOT8, CNPY3, CNTF, CNTFR, COLEC10, COLEC12, COPS8, CORT, COX5B, CR2, CRABP1, CRABP2, CREB1, CRH, CRHR1, CRHR2, CRIM1, CRIPTO, CRIPTO3, CRKL, CRLF1, CRLF2, CRLF3, CRP, CSF1, CSF1R, CSF2, CSF2RA, CSF2RB, CSF3, CSF3R, CSH1, CSH2, CSHL1, CSK, CSPG5, CSRP1, CST4, CTCF, CTF1, CTLA4, CTNNAL1, CTSB, CTSD, CTSE, CTSG, CTSH, CTSK, CTSL, CTSS, CX3CL1, CX3CR1, CXCL1, CXCL10, CXCL11, CXCL12, CXCL13, CXCL14, CXCL16, CXCL17, CXCL2, CXCL3, CXCL5, CXCL6, CXCL8, CXCL9, CXCR1, CXCR2, CXCR3, CXCR4, CXCR5, CXCR6, CYBA, CYBB, CYLD, CYSLTR1, CYSLTR2, CYTIP, DAB2IP, DAXX, DCD, DCK, DDIT3, DDX17, DDX3X, DDX60L, DEFA1, DEFA1B, DEFA3, DEFA4, DEFA5, DEFA6, DEFB1, DEFB103A, DEFB103B, DEFB104A, DEFB104B, DEFB105A, DEFB105B, DEFB106A, DEFB106B, DEFB107A, DEFB107B, DEFB108B, DEFB110, DEFB112, DEFB113, DEFB114, DEFB115, DEFB116, DEFB118, DEFB119, DEFB121, DEFB123, DEFB124, DEFB125, DEFB126, DEFB127, DEFB128, DEFB129, DEFB130A, DEFB130B, DEFB131A, DEFB131B, DEFB132, DEFB134, DEFB135, DEFB136, DEFB4A, DEFB4B, DES, DHCR24, DHX33, DHX58, DHX9, DKK1, DLL4, DMBT1, DNM1L, DR1, DUOX1, DUOX2, DYNC2I2, EBI3, ECD, ECPAS, ECSIT, EDN1, EDN2, EDN3, EDNRA, EDNRB, EED, EFTUD2, EGF, EGFR, EGLN2, EGR1, EIF2AK2, ELANE, ELAVL1, ELF4, ELMOD2, ELN, ELOB, ELOC, ELP2, ENDOU, ENG, EPGN, EPO, EPOR, EPPIN, ERAP1, ERAP2, ERBIN, EREG, ESM1, ESR1, ESR2, ESRRA, ESRRB, ESRRG, ETS1, F11, F2R, F2RL1, F2RL2, F2RL3, FABP12, FABP2, FABP3, FABP4, FABP5, FABP6, FABP7, FABP9, FAM3B, FAM3C, FAM3D, FAS, FASLG, FBXW5, FCER1G, FCGR1A, FCGR2A, FCGR2B, FCGR3A, FCGR3B, FCGRT, FCN1, FCN2, FCN3, FFAR2, FGA, FGF1, FGF10, FGF11, FGF12, FGF13, FGF14, FGF16, FGF17, FGF18, FGF19, FGF2, FGF20, FGF21, FGF22, FGF23, FGF3, FGF4, FGF5, FGF6, FGF7, FGF8, FGF9, FGFR1, FGFR2, FGFR3, FGFR4, FGFRL1, FGR, FIGNL2, FLI1, FLT1, FLT3, FLT3LG, FLT4, FOS, FPR1, FPR2, FSHB, FSHR, FURIN, FXR1, FYN, FZD1, G3BP1, GAB1, GAL, GALP, GALR2, GALR3, GAST, GBP2, GCG, GCGR, GDF1, GDF10, GDF11, GDF15, GDF2, GDF3, GDF5, GDF6, GDF7, GDF9, GDNF, GFAP, GH1, GH2, GHR, GHRH, GHRHR, GHRL, GHSR, GIP, GIPR, GJA1, GKN1, GLI1, GLP1R, GLP2R, GMFB, GMFG, GNAI1, GNAI3, GNB2, GNLY, GNRH1, GNRH2, GNRHR, GOPC, GPER1, GPHA2, GPHB5, GPI, GPR17, GPR32, GPR33, GPSM1, GRAP2, GRB2, GREM1, GREM2, GRK2, GRK5, GRN, GRP, GSK3B, GSTP1, GUCA2A, GZMB, HACE1, HAMP, HAVCR2, HBEGF, HCK, HCST, HDAC1, HDAC11, HDAC2, HDGF, HDGFL3, HEPH, HERC5, HFE, HGF, HIF1A, HIF1AN, HJV, HLA-A, HLA-B, HLA-C, HLA-DMA, HLA-DMB, HLA-DOA, HLA-DOB, HLA-DPA1, HLA-DPB1, HLA-DQA1, HLA-DQA2, HLA-DQB1, HLA-DRA, HLA-DRB1, HLA-DRB3, HLA-DRB4, HLA-DRB5, HLA-E, HLA-F, HLA-G, HMGB1, HMGB2, HMGB3, HMGN2, HMOX1, HNF4A, HNF4G, HNRNPL, HOXA9, HRAS, HRG, HSP90AA1, HSP90AB1, HSPA1A, HSPA1B, HSPA1L, HSPA2, HSPA4, HSPA5, HSPA6, HSPA8, HTN1, HTN3, HTR1A, HTR3A, HTR3B, HTR3C, HTR3D, HTR3E, IAPP, ICAM1, ICAM2, ICOS, IDO1, IFI16, IFI27, IFI30, IFI6, IFIH1, IFIT1, IFIT3, IFIT5, IFITM1, IFITM2, IFITM3, IFNA1, IFNA10, IFNA13, IFNA14, IFNA16, IFNA17, IFNA2, IFNA21, IFNA4, IFNA5, IFNA6, IFNA7, IFNA8, IFNAR1, IFNAR2, IFNB1, IFNE, IFNG, IFNGR1, IFNGR2, IFNK, IFNL1, IFNL2, IFNL3, IFNLR1, IFNW1, IFRD1, IGF1, IGF1R, IGF2, IGF2R, IGH, IGK, IGL, IKBKB, IKBKE, IKBKG, IL10, IL10RA, IL10RB, IL11, IL11RA, IL12A, IL12B, IL12RB1, IL12RB2, IL13, IL13RA1, IL13RA2, IL15, IL15RA, IL16, IL17A, IL17B, IL17C, IL17D, IL17F, IL17RA, IL17RB, IL17RC, IL17RD, IL17RE, IL18, IL18R1, IL18RAP, IL19, IL1A, IL1B, IL1R1, IL1R2, IL1RAP, IL1RAPL1, IL1RN, IL2, IL20, IL20RA, IL20RB, IL21, IL21R, IL22, IL22RA1, IL22RA2, IL23A, IL23R, IL24, IL25, IL26, IL27, IL27RA, IL2RA, IL2RB, IL2RG, IL3, IL31, IL31RA, IL32, IL33, IL33R, IL34, IL36A, IL36B, IL36G, IL36R, IL36RN, IL37, IL38, IL3RA, IL4, IL4R, IL5, IL5RA, IL6, IL6R, IL6ST, IL7, IL7R, IL9, IL9R, ILF3, ILK, ING4, INHA, INHBA, INHBB, INHBC, INHBE, INPP5D, INS, INS-IGF2, INSIG1, INSL3, INSL4, INSL5, INSL6, INSR, IRAK1, IRAK1BP1, IRAK2, IREB2, IRF1, IRF2, IRF2BP1, IRF3, IRF4, IRF5, IRF6, IRF7, IRF9, ISG15, ISG20, ISG20L2, ITGA3, ITGAL, ITGAV, ITGB1, ITGB2, ITGB3, ITK, JAG1, JAG2, JAK1, JAK2, JMJD6, JUN, JUND, KAT2B, KCNH2, KDM1A, KDR, KIR2DL1, KIR2DL2, KIR2DL3, KIR2DL4, KIR2DL5A, KIR2DS1, KIR2DS3, KIR2DS4, KIR2DS5, KIR3DL1, KIR3DL2, KIR3DL3, KITLG, KL, KLK1, KLKB1, KLRC1, KLRC2, KLRC3, KLRC4, KLRD1, KLRK1, KNG1, KPNA1, KRAS, LACRT, LALBA, LANCL1, LAT, LBP, LCK, LCN1, LCN10, LCN12, LCN15, LCN2, LCN6, LCN8, LCN9, LCNL1, LCP2, LEAP2, LECT2, LEFTY1, LEFTY2, LEP, LEPR, LGALS1, LGALS2, LGALS4, LGALS8, LGALS9, LGMN, LGR4, LGR5, LGR6, LHB, LHCGR, LIF, LIFR, LILRA2, LILRA4, LILRB3, LIMS1, LMBR1, LMBR1L, LOC102723407, LOC102724971, LPA, LPCAT2, LRP1, LRRFIP1, LRSAM1, LTA, LTB, LTB4R, LTB4R2, LTBP1, LTBP2, LTBP3, LTBP4, LTBR, LTF, LY86, LY9, LYN, LYZ, MAFB, MALT1, MANF, MAP1LC3C, MAP2K1, MAP2K2, MAP2K3, MAP2K4, MAP2K6, MAP2K7, MAP3K1, MAP3K12, MAP3K14, MAP3K3, MAP3K4, MAP3K7, MAP3K8, MAPK1, MAPK14, MAPK3, MAPK8, MAPK9, MAPT, MARCO, MASP1, MASP2, MAVS, MBL2, MC1R, MC2R, MC3R, MC4R, MCHR1, MCHR2, MDK, MEFV, MET, MFF, MFN1, MIA, MICA, MICB, MID1, MID2, MIF, MKNK1, MLN, MLNR, MLST8, MMP12, MMP7, MMP9, MOV10, MPL, MPO, MR1, MRGPRX2, MS4A8, MSR1, MST1R, MSTN, MTA1, MTNR1A, MTNR1B, MUC4, MUC5AC, MUL1, MX1, MX2, MYDGF, MYH9, NAIP, NAMPT, NCK1, NCK2, NCKAP1L, NCOR2, NCR1, NCR2, NCR3, NDP, NDRG1, NEDD4, NENF, NEO1, NFAT5, NFATC1, NFATC2, NFATC3, NFATC4, NFKB1, NFKBIA, NFKBIB, NFKBIE, NFKBIZ, NFYA, NFYB, NFYC, NGF, NGFR, NKIRAS1, NKIRAS2, NLRP1, NLRP10, NLRP11, NLRP13, NLRP14, NLRP2, NLRP4, NLRP5, NLRP7, NLRP8, NLRP9, NLRX1, NMB, NMBR, NOD1, NOD2, NODAL, NOS1, NOS2, NOX1, NOX3, NOX4, NOX5, NOXA1, NPFF, NPPA, NPPB, NPPC, NPR1, NPR3, NPY, NR0B1, NR0B2, NR1D1, NR1D2, NR1H2, NR1H3, NR1H4, NR1I2, NR1I3, NR2C1, NR2C2, NR2E1, NR2E3, NR2F1, NR2F2, NR2F6, NR3C1, NR3C2, NR4A1, NR4A2, NR4A3, NR5A1, NR5A2, NR6A1, NRAS, NRG1, NRG2, NRG3, NRG4, NRP1, NRP2, NRTN, NTF3, NTF4, NTS, NUDT6, NUMBL, NUP153, NUP214, NXN, OAS1, OAS3, OASL, OBP2A, OBP2B, OGFR, OGN, OLR1, OPRD1, OPRK1, OPRL1, OPRM1, OPTN, ORM1, ORM2, OSGIN1, OSM, OSMR, OSTN, OTUB1, OTUB2, OTUD5, OTUD7B, OXT, OXTR, P2RX7, PAEP, PAK1, PAK2, PAK3, PAK4, PAK5, PAK6, PARD3, PCSK1, PCSK2, PDCD1, PDCD1LG2, PDE12, PDF, PDGFA, PDGFB, PDGFC, PDGFD, PDGFRA, PDGFRB, PDGFRL, PDIA2, PDIA3, PDK1, PDYN, PELI2, PELI3, PENK, PF4, PF4V1, PGC, PGF, PGLYRP1, PGLYRP2, PGLYRP3, PGLYRP4, PGR, PGRMC2, PI15, PI3, PIAS1, PIAS2, PIAS3, PIAS4, PIK3CA, PIK3CB, PIK3CD, PIK3CG, PIK3R1, PIK3R2, PIK3R3, PIK3R5, PKN1, PLA2G2A, PLAAT4, PLAU, PLAUR, PLCG1, PLCG2, PLK1, PLSCR1, PLTP, PLXNA1, PLXNA2, PLXNA3, PLXNA4, PLXNB1, PLXNB2, PLXNB3, PLXNC1, PLXND1, PMCH, PML, PMP2, PNOC, POLR2F, POMC, PPARA, PPARD, PPARG, PPARGC1A, PPBP, PPIA, PPP3CA, PPP3CB, PPP3CC, PPP3R1, PPP3R2, PPP4C, PPY, PQBP1, PRDX1, PRDX2, PRF1, PRKACA, PRKCA, PRKCB, PRKCE, PRKCG, PRKCQ, PRKDC, PRKN, PRKRA, PRKX, PRL, PRLH, PRLHR, PRLR, PRMT1, PROC, PROCR, PROK1, PROK2, PRTN3, PSMA7, PSMB8, PSMC1, PSMC2, PSMC3, PSMC4, PSMC5, PSMC6, PSMD1, PSMD10, PSMD11, PSMD13, PSMD14, PSMD2, PSMD3, PSMD4, PSMD5, PSMD6, PSMD7, PSMD8, PSME1, PSME2, PSME3, PSPN, PSTPIP1, PTAFR, PTCH1, PTGDR, PTGDR2, PTGDS, PTGER1, PTGER2, PTGER3, PTGER4, PTGFR, PTGS2, PTH, PTH1R, PTH2, PTH2R, PTHLH, PTK2, PTK2B, PTMA, PTN, PTPN11, PTPN2, PTPN6, PTPRC, PTX3, PYY, QRFP, R3HDML, RAB11A, RABEP1, RABEP2, RAC1, RAC2, RAC3, RACK1, RAD21, RAET1E, RAET1G, RAET1L, RAF1, RANBP9, RARA, RARB, RARG, RASGEF1B, RASGRP1, RASGRP3, RBCK1, RBP1, RBP2, RBP4, RBP5, RBP7, RCAN1, RCOR1, REG1A, REG3G, RELA, RELB, REST, RETN, RETNLB, RFX5, RFXANK, RFXAP, RHOA, RIGI, RIPK1, RIPK2, RLN1, RLN2, RLN3, RNASE2, RNASE3, RNASE7, RNASEL, RNF125, RNF135, RNF31, RNF41, RNF5, ROBO1, ROBO2, ROBO3, RORA, RORB, RORC, RPS19, RPS6KA4, RPS6KA5, RSAD2, RUBCN, RUNX3, RUSC1, RXFP1, RXFP2, RXFP3, RXRA, RXRB, RXRG, S100A1, S100A10, S100A11, S100A12, S100A13, S100A14, S100A16, S100A2, S100A3, S100A5, S100A6, S100A7, S100A7A, S100A8, S100A9, S100B, S100G, S100P, S100Z, S1PR1, S1PR2, SAA1, SAA2, SAMHD1, SBDS, SCAMP5, SCARF1, SCG2, SCGB3A1, SCN5A, SCT, SCTR, SDC1, SDC2, SDC3, SDC4, SECTM1, SELE, SELENOK, SEM1, SEMA3A, SEMA3B, SEMA3C, SEMA3D, SEMA3E, SEMA3F, SEMA3G, SEMA4A, SEMA4B, SEMA4C, SEMA4D, SEMA4F, SEMA4G, SEMA5A, SEMA5B, SEMA6A, SEMA6B, SEMA6C, SEMA6D, SEMA7A, SEMG1, SEMG2, SEPTIN7, SERPINA3, SERPIND1, SERPING1, SFTPA1, SFTPA2, SFTPD, SH2D1A, SH2D1B, SH3BP2, SHC1, SHC2, SHC3, SHC4, SIAH1, SIAH2, SIGIRR, SIGLEC10, SIGLEC11, SIGLEC15, SIGLEC6, SIGLEC7, SIGLEC8, SIGLEC9, SIVA1, SKIC2, SKP2, SLAMF1, SLAMF6, SLAMF7, SLAMF8, SLAMF9, SLC10A2, SLC11A1, SLC15A4, SLC22A17, SLC22A3, SLC29A3, SLC40A1, SLIT1, SLIT2, SLPI, SLURP1, SLX4, SMAD3, SMAD4, SMAD6, SMAD7, SMARCA2, SMARCA4, SMARCE1, SNAP23, SNX27, SOCS1, SOCS2, SOCS3, SOCS5, SOCS6, SOD1, SORT1, SOS1, SOS2, SP1, SPAG11A, SPAG11B, SPHK1, SPI1, SPINK5, SPON2, SPP1, SRC, SREBF1, SST, SSTR1, SSTR2, SSTR5, STAB2, STAP2, STAT1, STAT3, STAT5A, STAT5B, STC1, STC2, STING1, SUGT1, SYK, SYP, SYTL1, TAB1, TAB2, TAB3, TAC1, TACR1, TAFA1, TAFA2, TAFA3, TAFA4, TAFA5, TANK, TAP1, TAP2, TAPBP, TAPBPL, TBK1, TBKBP1, TCF4, TCF7L2, TCHHL1, TEC, TEK, TET2, TFR2, TFRC, TG, TGFA, TGFB1, TGFB2, TGFB3, TGFBR1, TGFBR2, TGFBR3, THBS1, THPO, THRA, THRB, TIE1, TIFA, TINAGL1, TK2, TKFC, TLR1, TLR10, TLR2, TLR3, TLR4, TLR5, TLR6, TLR7, TLR8, TMPRSS6, TMSB10, TMSB15A, TMSB15B, TMSB4X, TMSB4Y, TNC, TNF, TNFAIP3, TNFRSF10A, TNFRSF10B, TNFRSF10C, TNFRSF10D, TNFRSF11A, TNFRSF11B, TNFRSF12A, TNFRSF13B, TNFRSF13C, TNFRSF14, TNFRSF17, TNFRSF18, TNFRSF19, TNFRSF1A, TNFRSF1B, TNFRSF21, TNFRSF25, TNFRSF4, TNFRSF6B, TNFRSF8, TNFRSF9, TNFSF10, TNFSF11, TNFSF12, TNFSF13, TNFSF13B, TNFSF14, TNFSF15, TNFSF18, TNFSF4, TNFSF8, TNFSF9, TNIP3, TNK1, TOMM70, TOR2A, TP53, TP63, TP73, TPM2, TPP2, TPSB2, TPT1, TRADD, TRAF1, TRAF3, TRAF6, TRAFD1, TRAIP, TRAT1, TREM1, TRH, TRHR, TRIM13, TRIM14, TRIM15, TRIM21, TRIM22, TRIM23, TRIM24, TRIM25, TRIM26, TRIM27, TRIM28, TRIM32, TRIM36, TRIM37, TRIM38, TRIM42, TRIM45, TRIM47, TRIM49, TRIM5, TRIM50, TRIM55, TRIM56, TRIM58, TRIM6, TRIM60, TRIM61, TRIM62, TRIM63, TRIM65, TRIM66, TRIM67, TRIM7, TRIM71, TRIM8, TRIM9, TRPC4AP, TRPV2, TSHB, TSHR, TSLP, TUBB3, TXK, TXLNA, TXNIP, TYK2, TYMP, TYROBP, UBD, UBE2N, UBE2V2, UBE2W, UBR1, UBXN1, UCHL1, UCN, UCN2, UCN3, UCP2, ULBP1, ULBP2, ULBP3, ULK1, UMODL1, UNC93B1, USP17L2, USP2, USP7, UTS2, UTS2B, VASP, VAV1, VAV2, VAV3, VCAM1, VDR, VEGFA, VEGFB, VEGFC, VEGFD, VENTX, VGF, VIM, VIP, VIPR1, VIPR2, VPS45, VTN, WDR62, WFDC12, WFDC2, WFIKKN1, WNT2B, WNT3A, WNT5A, WNT9B, XCL1, XCL2, XCR1, XDH, XRCC5, XRCC6, YJEFN3, YWHAE, ZAP70, ZBTB16, ZC3HAV1, ZC3HAV1L, ZMYND11, ZYX

Column: 12884_2025_8534_MOESM3_ESM.xlsx-DEGs_VENN-Unnamed_1
Genes (52): A2M, ACKR1, ADIPOR1, ARG2, CAMP, CETP, CHIT1, CMTM5, CTSE, CTSG, CXCL3, DEFA3, DEFA4, ELANE, F2RL3, FAM3D, FGA, FGF17, FGF9, GDF7, GFAP, GPR17, HRG, IFITM2, INSL3, LCN2, LTF, MMP9, MPL, MPO, ORM1, ORM2, PAK3, PF4, PGLYRP1, PI3, PPARG, PPBP, PRDX2, PRTN3, RAC3, RETN, RNASE3, ROBO1, S100A11, SEMA3B, SEMA5A, SERPINA3, SERPIND1, SLPI, TEK, TRIM58

Column: 12884_2025_8534_MOESM4_ESM.xlsx-EPC-Unnamed_1
Genes (10): A2M, CAMP, CTSG, ELANE, LCN2, LTF, MMP9, MPO, PF4, PPBP

Column: 12884_2025_8534_MOESM5_ESM.xlsx-genemania-genes-Supplementary_table_20_genemania-genes
Genes (22): CCL13, CCL21, CCL26, CCL28, CCL5, CCL8, CXCL10, CXCL11, CXCL12, CXCL14, CXCL6, CXCL9, CXCR1, CXCR2, LCN2, MMP1, MMP10, MMP9, PF4, PPBP, TGFB1, TIMP1

Column: 12884_2025_8534_MOESM6_ESM.xlsx-NNC-Unnamed_1
Genes (10): A2M, CTSG, ELANE, LCN2, LTF, MMP9, MPO, PF4, PPARG, PPBP

Column: 12884_2025_8534_MOESM8_ESM.xlsx-TF_NetworkAnalyst_JA-Unnamed_1
Genes (14): CEBPB, CREB1, FOS, FOXC1, FOXL1, GATA2, HINFP, HOXA5, JUN, NFIC, SRF, TEAD1, TP53, YY1

Column: 12884_2025_8534_MOESM16_ESM.xlsx-genemania-network-Supplementary_table_22_genemania-network; 12884_2025_8534_MOESM17_ESM.xlsx-genemania-interactions-Supplementary_table_23_genemania-interactions
Genes (21): CCL13, CCL21, CCL26, CCL28, CCL5, CCL8, CXCL10, CXCL11, CXCL12, CXCL14, CXCL6, CXCL9, CXCR1, CXCR2, LCN2, MMP1, MMP10, MMP9, PF4, TGFB1, TIMP1

Column: 12884_2025_8534_MOESM16_ESM.xlsx-genemania-network-Unnamed_1; 12884_2025_8534_MOESM17_ESM.xlsx-genemania-interactions-Unnamed_1
Genes (20): CCL13, CCL21, CCL26, CCL28, CCL5, CCL8, CXCL10, CXCL11, CXCL12, CXCL14, CXCL6, CXCL9, CXCR1, LCN2, MMP10, MMP9, PF4, PPBP, TGFB1, TIMP1

Column: 12884_2025_8534_MOESM21_ESM.xlsx-cellreport-ADRM1
Genes (27): ABAT, ABCD1, ABHD3, ACADM, ACAP1, ACP5, ACTN4, ADAM28, ADAMTS3, AICDA, AIF1, AIM2, AKT3, ASB2, ASGR2, ATM, B3GAT1, BTN2A2, CBX6, CCL3L1, CCR2, CD22, CD70, CREB5, CYP27A1, GIPR, IL17A

Column: 12884_2025_8534_MOESM21_ESM.xlsx-cellreport-AHSA1
Genes (26): ADAM12, AHCYL1, AHNAK, APOL3, AQP9, AXL, BIRC3, C1QC, CASP3, CCL1, CCNA2, CD101, CD14, CD180, CD72, CDA, CDK5R1, CFP, CPA3, CSRP2, CYBB, DAB2, DDX55, IL17RA, SMCO4, TBX21

Column: 12884_2025_8534_MOESM21_ESM.xlsx-cellreport-C1GALT1C1
Genes (26): ADAM8, ADCY9, ALDH1A2, ARHGAP10, ASGR1, BRIP1, BST2, BTN3A2, C2CD4A, C5orf15, CAPG, CASQ1, CCL14, CD109, CD2, CD79B, CDKN3, CHST15, CLEC5A, CMA1, DAPK1, DDX17, DYRK2, IRAG2, NIBAN3, PDCD1

Column: 12884_2025_8534_MOESM21_ESM.xlsx-cellreport-CCT6B
Genes (27): AHCYL2, ALDH3A2, AQP3, ATP10D, BCL6, BLK, C1orf54, C2CD4B, CCL20, CCL23, CCL3L3, CD1D, CD300E, CD86, CDH2, CDHR1, CLCN5, CNPY3, CTSG, DLC1, F13A1, FCRL1, FOSB, FOXP3, HIGD1A, RPL37A, S100A12

Column: 12884_2025_8534_MOESM21_ESM.xlsx-cellreport-CD37
Genes (27): ALCAM, ALDH9A1, APOBEC3A, ARHGAP15, C3AR1, CA2, CARD8, CCL26, CCL4, CD19, CD200, CD207, CNPY4, CRTAM, CXCR4, DARS1, DCAF12, DNAJC12, ENPP1, FCER1G, FCRL3, IDH3A, ITGA4, NOTCH3, PGGHG, RRP12, UPK3A

Column: 12884_2025_8534_MOESM21_ESM.xlsx-cellreport-CD3D
Genes (27): ACTG1, AKR7A3, ALOX15, B3GALNT1, BMI1, CASP5, CCL18, CCL5, CCR5, CD300LB, CD302, CD83, CPM, CREB1, CSF2RA, DOCK9, DRC2, DUSP6, DYNLL1, FCER1A, FCGR2A, FCGR3B, FCRL5, GPR183, IL3RA, L1CAM, MS4A1

Column: 12884_2025_8534_MOESM21_ESM.xlsx-cellreport-CD3E
Genes (27): AMT, ANXA5, ATP5F1B, BBS12, BZW2, CCNB1, CD160, CD209, CD84, CEACAM3, CNR1, CRTC2, CTSZ, EXOSC9, FCGR2B, FCN1, FCRL4, FCRLA, FGF7, GNAI1, GPR137B, GPRC5C, LIPA, MAGED1, MMP25, NR4A3, TNFRSF17

Column: 12884_2025_8534_MOESM21_ESM.xlsx-cellreport-CD3G
Genes (25): ARL1, ATP5MG, ATP6V1B2, BST1, CCR7, CD33, CD55, CD63, CNR2, CRTC3, CXCL1, EZH2, FCGR3A, FGF2, FKBP4, FTL, GRIN1, HAL, HDAC9, IL17C, LAMP3, LRP1, MYC, NUCB2, ST3GAL6

Column: 12884_2025_8534_MOESM21_ESM.xlsx-cellreport-CD69
Genes (27): ATIC, ATP6V1A, CD151, CD36, CFL1, CFLAR, COL4A1, CSF2, CYTH1, DEPDC5, DUSP2, EIF1, FERMT3, GDE1, GLUD1, GNG7, GPR18, HDGFL2, HLA-DQA1, HLA-E, HSPA6, IL17F, INKA2, LRRC42, NRP2, OFD1, RUNX2

Column: 12884_2025_8534_MOESM21_ESM.xlsx-cellreport-CD8A
Genes (27): ATP5F1A, BCL2L1, CD47, CDK5, CEBPA, CMKLR1, CYLD, DAXX, DAZAP2, EIF4A1, ESCO2, FFAR2, GM2A, GPSM3, HVCN1, IL17RC, IL34, ITGA9, KLRC1, KRT86, MARCO, MICAL3, OGT, OSBPL1A, PDE6C, PORCN, SORL1

Column: 12884_2025_8534_MOESM21_ESM.xlsx-cellreport-CETN3
Genes (27): ADA2, C1QB, CAPZA1, CD48, CTBS, DAPP1, DGKH, ELMO2, ETS1, FPR1, FUT4, GUSB, IL10RB, IL17RE, IL18BP, MAK, MLST8, MMP12, NCOA4, PDE4B, PDIA4, PKD2L2, PSMC4, RNASE3, RUBCN, SOX5, SPIB

Column: 12884_2025_8534_MOESM21_ESM.xlsx-cellreport-CSE1L
Genes (26): CD52, CLEC10A, CXCR1, DLL4, ELMOD3, EXO1, FCRL6, FPR2, FYN, GPR65, HLA-DOB, ICAM2, IL1RN, IL23A, IL4R, KLRF1, LILRA5, MNDA, NCF1, NEFL, PHLDA1, S100A4, SERTAD2, SNURF, STAT5A, UPP1

Column: 12884_2025_8534_MOESM21_ESM.xlsx-cellreport-GEMIN6
Genes (25): CD53, CLEC4A, DPYD, ENTPD5, EXOC6, FLT3LG, FRAT2, GLIPR1, HIVEP2, IL21R, IL32, IL5RA, ILDR1, ITGAL, LGALS1, MRC1, NOL11, PDGFRL, PLA2G4A, RDX, SIGLEC8, SIRPA, SPCS3, STAT5B, STEAP4

Column: 12884_2025_8534_MOESM21_ESM.xlsx-cellreport-GNLY
Genes (27): CCNA1, CD59, CSF1R, ERBB3, GPR27, GSS, GZMM, IARS1, ITGAM, KIR2DS1, LAMP2, LONRF3, MAPK7, MARCKSL1, METTL21A, MGAM, MS4A6A, NTRK1, P2RY10, P2RY14, PNOC, PTGS1, RAB27B, RRAGD, SLC6A4, TLR9, TMED2

Column: 12884_2025_8534_MOESM21_ESM.xlsx-cellreport-GPT2
Genes (26): BTNL8, C5AR2, CD6, CEACAM8, CTSS, DACH1, ENG, F11R, FCRL2, HAPLN3, IFITM2, ITK, KIR2DS2, KLHL7, LILRB5, MBP, PARVG, PELO, PTGS2, RARA, RBMS3, REPS1, SH2D6, SP100, TACSTD2, TOGARAM2

Column: 12884_2025_8534_MOESM21_ESM.xlsx-cellreport-GZMA
Genes (25): BACH2, CD68, CLIC2, CXCR2, DAPK2, EGR3, FCAR, HLA-DMB, INPP5F, ITGB1, KIF11, KIR2DS5, KLRG1, KRT80, MMP15, NOS2, PLEK, PSAP, RNASE2, RNF125, RNF128, SCG2, SYNM, TNIP2, TXNIP

Column: 12884_2025_8534_MOESM21_ESM.xlsx-cellreport-GZMH
Genes (25): ABCA1, ADGRE3, CAVIN2, CD7, COX7A2L, CR2, CYRIA, DPP4, HLA-DPA1, HSPA4, IGF1, ITGB2, KNTC1, LAMC1, MS4A2, PILRA, PNPLA6, PRSS23, PTGER2, RAB38, SIGLEC1, SRA1, STAP1, TMPRSS3, TNFRSF10C

Column: 12884_2025_8534_MOESM21_ESM.xlsx-cellreport-GZMK
Genes (22): ABCB1, BASP1, CD96, CREB3L4, FASLG, GATA3, HLA-DPB1, HSPB6, ITGA2B, KLF5, LCORL, LRRC32, NUF2, PLAU, PTGES2, PTGIR, SIGLEC14, TAGAP, TCL1A, TMBIM6, TNFRSF11A, TNFRSF6B

Column: 12884_2025_8534_MOESM21_ESM.xlsx-cellreport-IL2RB
Genes (22): ADAMTS12, AKNA, BIRC5, CFHR3, CSF1, CSF3R, FCGR1A, GABARAP, IFI16, IGSF6, ISM2, LMNB1, LSP1, MC5R, PQBP1, PRC1, S100A8, SIGLEC6, ST8SIA4, TOX4, TREM1, ZCCHC2

Column: 12884_2025_8534_MOESM21_ESM.xlsx-cellreport-LCK
Genes (20): ANK1, ARHGAP25, CDC25C, CHRM3, CSNK2A2, FN1, GPX1, HK3, ITIH2, LIME1, MICA, NDUFB9, PSAT1, S100A9, SLC18A2, STAB1, TAL1, TEX264, TREML1, UBA52

Column: 12884_2025_8534_MOESM21_ESM.xlsx-cellreport-MPZL1
Genes (19): AMPD2, ANKRD22, CCL21, CDC7, CLEC7A, CSTA, FSTL1, IKZF1, KDM4C, KRT23, LTK, MPL, NCAM1, PKM, RGS1, RHOA, TFEC, ULBP1, VNN1

Column: 12884_2025_8534_MOESM21_ESM.xlsx-cellreport-NKG7
Genes (17): B3GALT2, CD27, CENPF, CLTB, COL23A1, CSTB, FABP1, FES, FUCA1, KIR2DS4, NCR2, NFKBIA, PROK2, RTKN2, SFXN3, SLC25A37, TIPIN

Column: 12884_2025_8534_MOESM21_ESM.xlsx-cellreport-PIK3IP1
Genes (17): C1orf162, CAMTA1, CD38, COL4A4, CTPS1, CXCR6, FABP5, GBP3, KIRREL3, NPL, NRP1, RALB, SAMSN1, SETD7, SIRPG, TNFSF14, TPK1

Column: 12884_2025_8534_MOESM21_ESM.xlsx-cellreport-PTRH2
Genes (16): CCR9, CLEC17A, COL5A3, CTSD, DHFR, FADD, FZD2, GLS2, PDCD1LG2, RETNLB, SDCBP, SELL, SIK1, SMAD4, TREML4, UQCRB

Column: 12884_2025_8534_MOESM21_ESM.xlsx-cellreport-TIMM13
Genes (16): CD40, CLEC9A, DAB1, EVI5, FST, GASK1B, GRB2, MFAP3L, NFATC2IP, PDCD6, RNF141, STX4, TRAT1, TRIB2, USP9Y, VNN2

Column: 12884_2025_8534_MOESM21_ESM.xlsx-cellreport-ZAP70
Genes (14): CLECL1, DLEU7, GATA2, GSTA4, HNMT, LST1, MICB, MINPP1, PRDX1, PTGDR2, SEC14L1, TRADD, WIPF1, XPO6

Column: 12884_2025_8534_MOESM21_ESM.xlsx-cellreport-Unnamed_28
Genes (13): BCL2, CLEC4C, DOC2B, GMPR, HELLS, IFT80, KIR2DL1, MSRB1, RAE1, RPS24, SLC15A3, VIM, ZCRB1

Column: 12884_2025_8534_MOESM21_ESM.xlsx-cellreport-Unnamed_29
Genes (11): CD4, CDC5L, EMP1, EMP3, HDC, IL26, KIR2DL3, RAET1E, RPS7, TNFAIP2, XRCC6

Column: 12884_2025_8534_MOESM21_ESM.xlsx-cellreport-Unnamed_30
Genes (10): CD300LF, F12, FGF18, HEY1, KIR3DL1, LAIR2, NME8, RPS9, SIGLEC7, UBD

Column: 12884_2025_8534_MOESM21_ESM.xlsx-cellreport-Unnamed_31
Genes (9): ABTB1, ACTR3, DBNL, FRMD4A, FURIN, FUT5, HOXA1, KIR3DL2, SIGLEC9

Column: 12884_2025_8534_MOESM21_ESM.xlsx-cellreport-Unnamed_32
Genes (9): CCL13, CRYBB1, FZR1, GAB3, HS2ST1, KLHL21, NCR1, RAB1A, TYRO3

Column: 12884_2025_8534_MOESM21_ESM.xlsx-cellreport-Unnamed_33
Genes (7): CHST12, FOSL1, GATM, HRH1, HS3ST1, PHRF1, SLA

Column: 12884_2025_8534_MOESM21_ESM.xlsx-cellreport-Unnamed_34
Genes (7): BCL11B, CLIC3, GFPT2, HLA-DQA2, IGFBP5, TSLP, WNT5B

Column: 12884_2025_8534_MOESM21_ESM.xlsx-cellreport-Unnamed_35
Genes (6): CDH3, GPR25, IVNS1ABP, KANK2, SIGLEC5, SLC7A7

Column: 12884_2025_8534_MOESM21_ESM.xlsx-cellreport-Unnamed_36
Genes (6): GREM2, KIR2DL2, LDB3, MYL6B, SLAMF9, SPP1

Column: 12884_2025_8534_MOESM22_ESM.xlsx-02_gene_DEGs_sig_15adj-Supplementary_table_5_02_gene_DEGs_sig_15adj; 12884_2025_8534_MOESM22_ESM.xlsx-02_gene_DEGs_sig_15adj-Unnamed_8
Genes (442): A2M, ABCA9, ABCG2, ABLIM3, ACKR1, ADAMTS6, ADH1A, ADH1B, ADIPOR1, AGBL3, AGXT, AHSP, ALAS2, ALG11, ALKAL2, ALOX12, ALPL, AMBP, ANK1, ANKRD29, ANKRD9, ANXA3, AOX1, AP3B2, APCS, APOB, APOBEC2, APOC3, APOE, AQP1, AQP10, ARG2, ARHGEF10, ARHGEF37, ARL13B, ASCC2, ASS1, ATP1B2, ATP8A1, BAG1, BBOF1, BCAM, BCL2L1, BGLAP, BICDL2, BLVRB, BSG, C19orf33, C1orf116, C6orf132, CA1, CA4, CABP5, CALML6, CAMP, CBS, CCDC3, CD80, CDC25C, CDC34, CDK15, CECR2, CES3, CETP, CFAP161, CFAP97D1, CFHR1, CHAC1, CHIT1, CHRNA2, CILP2, CIMIP2A, CLDN1, CLEC18A, CLEC2L, CLU, CMBL, CMTM5, CNN1, CNRIP1, CPT1B, CR1L, CTSE, CTSG, CXCL3, CYP3A5, DAAM2, DCN, DCT, DEFA3, DEFA4, DGKK, DLK1, DMD, DMTN, DNAAF19, DNAJB4, DNAJC5B, DPCD, DPM2, DRC1, DSC1, DSG2, DYNLT2, E2F8, EDA2R, EIF3CL, EIF4EBP3, ELANE, EMID1, EPB42, ESPN, F2RL3, FAM169A, FAM3D, FAXDC2, FBXO7, FFAR3, FGA, FGB, FGF17, FGF9, FGG, FHL2, FKBP1B, FKBP8, FN1, FOLR3, FRMD4A, FRMD6, GALNT14, GALNT5, GATA1, GATA6, GC, GDF7, GFAP, GFI1B, GFUS, GIMAP5, GLIS2, GLRX5, GMPR, GP9, GPR146, GPR17, GPX1, GRIP1, GSTA1, GUK1, GYPA, GYPB, GYPC, H1-2, H2AC18, H2AC19, HAGH, HBA1, HBA2, HBB, HBD, HBG2, HBM, HBQ1, HCAR1, HECTD2, HEPACAM2, HEYL, HHATL, HMBS, HMGCS2, HP, HPN, HRG, HTRA3, ID1, IDO2, IFIT1B, IFITM2, IGF2BP2, IGSF23, IL40, INAFM1, INSL3, ITGA2B, ITGB4, ITIH2, ITLN2, KANK2, KCNA5, KCNK7, KEL, KISS1R, KLC3, KLF1, KLHDC8A, KLHL14, KRT1, LAD1, LCN2, LMAN1L, LOC112267992, LOC400499, LRRC66, LRRC7, LRRN2, LTF, LY6G6C, LY6G6F, LYL1, MANEA, MAP1B, MAP1LC3A, MAP6, MATCAP2, MCF2, MCMDC2, METTL27, MFSD2B, MIMS2, MMP2, MMP9, MPL, MPO, MPP1, MRC2, MROH6, MT-CYB, MT-ND1, MT-ND4, MT-ND6, MXI1, MYEOV, MYL4, MYL9, MYT1, NECAB2, NEK10, NFE2, NFIX, NLRP6, NNMT, NPRL3, NRCAM, NRGN, NT5DC4, NT5M, NUDT12, NUP62CL, NUPR1, ODAD4, OR2B6, OR2C1, OR2W3, OR4E1, OR56B1, ORM1, ORM2, OSBP2, P4HA2, PAGE2B, PAK3, PANX2, PAQR9, PBX1, PCDH9, PCGF2, PCYT1B, PDE2A, PDLIM7, PDZK1IP1, PF4, PGAM2, PGLYRP1, PHOSPHO1, PI3, PINK1, PKIB, PKLR, PLEK2, PLIN4, PLSCR3, PLVAP, PPARG, PPBP, PPP1R1B, PRDX2, PRRT4, PRTN3, PTPN20, PTPRF, PTPRN, PVALB, PXDN, R3HDM4, RAB39A, RAB3IL1, RAC3, RAP1GAP, RARRES2, RASL10B, RBM11, RBM38, RBPMS2, RCN3, RETN, RGS6, RHCE, RHD, RILP, RIMBP2, RIMBP3C, RNASE3, RNF208, ROBO1, RRH, RTEL1, RUNDC3A, S100A11, SACK1A, SAMD14, SCAND3, SCML1, SCML2, SCN11A, SCN1B, SEC14L4, SELENBP1, SELENOP, SEMA3B, SEMA5A, SERPINA3, SERPINA7, SERPIND1, SFRP2, SGCD, SGIP1, SHISA4, SHISA7, SIAH3, SLC25A39, SLC38A11, SLC38A5, SLC4A1, SLC51A, SLC60A1, SLC6A19, SLC6A8, SLC6A9, SLPI, SMIM1, SMIM11, SMIM24, SMIM5, SMOC1, SMOX, SNCA, SOFU1, SOX6, SPACDR, SPDYC, SPIN4, SPOCD1, SPTA1, SPTB, ST6GALNAC4, STOX1, STRADB, SULT1A3, SULT2A1, TAL1, TARM1, TAS2R14, TAS2R5, TCN1, TDO2, TDRP, TEAD3, TEK, TESC, TGFB1I1, TGM2, THEM5, TICAM2, TLCD4, TLCD5, TM4SF4, TMC5, TMCC2, TMEM158, TMEM253, TMEM86B, TMEM88, TMEM92, TMOD1, TMPRSS9, TMT1B, TNS1, TPH1, TREML1, TRIM10, TRIM58, TRPC1, TSPAN5, TSPAN7, TSPO2, TTLL7, TUBA8, TUBB2A, TUBB2B, UBB, UBXN6, USP53, USP6, VEPH1, VIL1, VSTM4, VWCE, VWF, WDR49, WDR88, WNK2, WNT16, XK, YBX3, YPEL4, ZBED6, ZDBF2, ZDHHC19, ZDHHC21, ZMAT1, ZNF107, ZNF208, ZNF215, ZNF385D, ZNF441, ZNF471, ZNF711, ZNF727, ZNF772, ZNF80, ZSCAN23

Column: 12884_2025_8534_MOESM22_ESM.xlsx-Sheet1-Unnamed_0; 12884_2025_8534_MOESM22_ESM.xlsx-Sheet1-ID
Genes (203): ABCA9, ACKR1, AGXT, AHSP, ALAS2, ALKAL2, ANK1, ANKRD29, AP3B2, APCS, APOBEC2, AQP1, ARHGEF37, ATP1B2, BCAM, BCL2L1, BGLAP, BLVRB, C1orf116, C6orf132, CA1, CAMP, CDK15, CES3, CFAP97D1, CHRNA2, CILP2, CIMIP2A, CLDN1, CLEC2L, CMTM5, CNN1, CTSG, CXCL3, CYP3A5, DCN, DCT, DEFA3, DLK1, DMTN, DNAJC5B, DRC1, DSG2, DYNLT2, E2F8, EDA2R, ELANE, EPB42, FAM3D, FAXDC2, FFAR3, FGF17, FKBP8, FN1, FOLR3, FRMD4A, GALNT5, GATA1, GLRX5, GMPR, GPR146, GPR17, GYPA, GYPB, GYPC, H2AC18, H2AC19, HBA1, HBA2, HBD, HBM, HBQ1, HCAR1, HEPACAM2, HHATL, HMGCS2, HPN, HTRA3, ID1, IDO2, IFIT1B, IGF2BP2, IGSF23, IL40, ITLN2, KANK2, KEL, KLC3, KLF1, KLHDC8A, KRT1, LAD1, LCN2, LOC112267992, LRRC66, LRRC7, LRRN2, LTF, LY6G6C, MAP1B, MAP6, MCMDC2, MFSD2B, MIMS2, MMP2, MMP9, MYL4, MYL9, NNMT, NPRL3, NRGN, NUP62CL, NUPR1, OR2C1, OR2W3, OR4E1, OR56B1, ORM1, OSBP2, PAGE2B, PAQR9, PBX1, PDZK1IP1, PGLYRP1, PHOSPHO1, PI3, PKLR, PLEK2, PLSCR3, PLVAP, PRTN3, PTPN20, PTPRN, RAB39A, RAB3IL1, RAP1GAP, RETN, RGS6, RHCE, RHD, RIMBP2, RNASE3, RUNDC3A, SACK1A, SAMD14, SCAND3, SCML1, SEC14L4, SELENBP1, SERPINA7, SFRP2, SGIP1, SHISA4, SHISA7, SLC25A39, SLC4A1, SLC51A, SLC6A19, SLC6A8, SLC6A9, SMIM24, SMIM5, SMOC1, SMOX, SNCA, SOX6, SPACDR, SPDYC, SPTB, STOX1, STRADB, SULT1A3, TAS2R14, TCN1, TDO2, THEM5, TLCD5, TM4SF4, TMC5, TMCC2, TMEM158, TMEM253, TMEM92, TMOD1, TMPRSS9, TNS1, TRIM10, TRIM58, TSPAN7, TSPO2, TUBB2B, UBXN6, USP6, VSTM4, VWCE, WDR49, WDR88, WNT16, YBX3, ZDHHC19, ZNF215, ZNF80, ZSCAN23
